Paper: PMC9241446 (part 49 of 50)
Source: Rummagene, which extracts columns of genes from supplementary tables. Genes are given as human symbols even where the study used another organism, and not in the table's order.

Column: DataSheet_1.xlsx-Supplementary_file_1-Unnamed_815
Caption: R-packages limma (28) and clusterProfiler (29) respectively. The gene set libraries for GSEA ( **Supplementary File 1**)  Gene set library for GSEA  Click here for additional data file
Genes (8): SIX3, ELL3, PML, DCAF17, IRF2BPL, DAXX, RPS6KA3, LHX1

Column: DataSheet_1.xlsx-Supplementary_file_1-Unnamed_816
Caption: R-packages limma (28) and clusterProfiler (29) respectively. The gene set libraries for GSEA ( **Supplementary File 1**)  Gene set library for GSEA  Click here for additional data file
Genes (7): TLK2, THAP11, ERG, ZNF263, SIX4, ZNF837, DBP

Column: DataSheet_1.xlsx-Supplementary_file_1-Unnamed_817
Caption: R-packages limma (28) and clusterProfiler (29) respectively. The gene set libraries for GSEA ( **Supplementary File 1**)  Gene set library for GSEA  Click here for additional data file
Genes (7): ACTL6A, SIX4, PGR, TLK1, HCFC1, ZNF836, NRIP1

Column: DataSheet_1.xlsx-Supplementary_file_1-Unnamed_818
Caption: R-packages limma (28) and clusterProfiler (29) respectively. The gene set libraries for GSEA ( **Supplementary File 1**)  Gene set library for GSEA  Click here for additional data file
Genes (7): HCFC2, NOTCH4, DCAF10, ZNF260, ZNF835, OTX1, RPS6KA2

Column: DataSheet_1.xlsx-Supplementary_file_1-Unnamed_819
Caption: R-packages limma (28) and clusterProfiler (29) respectively. The gene set libraries for GSEA ( **Supplementary File 1**)  Gene set library for GSEA  Click here for additional data file
Genes (6): TFAM, NOTCH1, THAP12, ACTL6B, CSK, OTX2

Column: DataSheet_1.xlsx-Supplementary_file_1-Unnamed_820
Caption: R-packages limma (28) and clusterProfiler (29) respectively. The gene set libraries for GSEA ( **Supplementary File 1**)  Gene set library for GSEA  Click here for additional data file
Genes (6): DCAF11, ZNF831, FOSL2, CALCOCO1, KLF10, KDM6B

Column: DataSheet_1.xlsx-Supplementary_file_1-Unnamed_821
Caption: R-packages limma (28) and clusterProfiler (29) respectively. The gene set libraries for GSEA ( **Supplementary File 1**)  Gene set library for GSEA  Click here for additional data file
Genes (6): PHB1, RIPPLY2, TCF7L2, SNF8, DCAF13, APP

Column: DataSheet_1.xlsx-Supplementary_file_1-Unnamed_822
Caption: R-packages limma (28) and clusterProfiler (29) respectively. The gene set libraries for GSEA ( **Supplementary File 1**)  Gene set library for GSEA  Click here for additional data file
Genes (6): SP100, NR0B1, RIPPLY1, H2AZ1, FGF1, KRABD5

Column: DataSheet_1.xlsx-Supplementary_file_1-Unnamed_823
Caption: R-packages limma (28) and clusterProfiler (29) respectively. The gene set libraries for GSEA ( **Supplementary File 1**)  Gene set library for GSEA  Click here for additional data file
Genes (6): FLI1, PDX1, FOSL1, FGF2, NOD1, LARGE1

Column: DataSheet_1.xlsx-Supplementary_file_1-Unnamed_824
Caption: R-packages limma (28) and clusterProfiler (29) respectively. The gene set libraries for GSEA ( **Supplementary File 1**)  Gene set library for GSEA  Click here for additional data file
Genes (6): SALL1, DCN, KLF17, PTPRN2, RIPPLY3, NOD2

Column: DataSheet_1.xlsx-Supplementary_file_1-Unnamed_825
Caption: R-packages limma (28) and clusterProfiler (29) respectively. The gene set libraries for GSEA ( **Supplementary File 1**)  Gene set library for GSEA  Click here for additional data file
Genes (6): SALL2, ALOX12B, KRT1, SKIC8, MLLT11, POMC

Column: DataSheet_1.xlsx-Supplementary_file_1-Unnamed_826
Caption: R-packages limma (28) and clusterProfiler (29) respectively. The gene set libraries for GSEA ( **Supplementary File 1**)  Gene set library for GSEA  Click here for additional data file
Genes (6): LMX1B, NDP, PRKAR1A, SLC35A1, PRKD1, BMAL1

Column: DataSheet_1.xlsx-Supplementary_file_1-Unnamed_827
Caption: R-packages limma (28) and clusterProfiler (29) respectively. The gene set libraries for GSEA ( **Supplementary File 1**)  Gene set library for GSEA  Click here for additional data file
Genes (5): KRT2, SAP130, EZH2, LMX1A, MEN1

Column: DataSheet_1.xlsx-Supplementary_file_1-Unnamed_828
Caption: R-packages limma (28) and clusterProfiler (29) respectively. The gene set libraries for GSEA ( **Supplementary File 1**)  Gene set library for GSEA  Click here for additional data file
Genes (6): DTX3L, ZNF257, PDCD10, HOXB4, PPP2R1A, DDIT3

Column: DataSheet_1.xlsx-Supplementary_file_1-Unnamed_829
Caption: R-packages limma (28) and clusterProfiler (29) respectively. The gene set libraries for GSEA ( **Supplementary File 1**)  Gene set library for GSEA  Click here for additional data file
Genes (6): ZNF256, MACC1, HOXB3, SSBP2, RUNX3, ZNF829

Column: DataSheet_1.xlsx-Supplementary_file_1-Unnamed_830
Caption: R-packages limma (28) and clusterProfiler (29) respectively. The gene set libraries for GSEA ( **Supplementary File 1**)  Gene set library for GSEA  Click here for additional data file
Genes (5): ZNF254, P3H1, SSBP3, EDF1, NOCT

Column: DataSheet_1.xlsx-Supplementary_file_1-Unnamed_831
Caption: R-packages limma (28) and clusterProfiler (29) respectively. The gene set libraries for GSEA ( **Supplementary File 1**)  Gene set library for GSEA  Click here for additional data file
Genes (6): CHEK2, CDK9, RBMX, PRKD2, ZNF253, NEURL2

Column: DataSheet_1.xlsx-Supplementary_file_1-Unnamed_832
Caption: R-packages limma (28) and clusterProfiler (29) respectively. The gene set libraries for GSEA ( **Supplementary File 1**)  Gene set library for GSEA  Click here for additional data file
Genes (6): CTH, CDK8, SSBP4, APBB1, MACROH2A2, AIRE

Column: DataSheet_1.xlsx-Supplementary_file_1-Unnamed_833
Caption: R-packages limma (28) and clusterProfiler (29) respectively. The gene set libraries for GSEA ( **Supplementary File 1**)  Gene set library for GSEA  Click here for additional data file
Genes (5): HOXB2, CLOCK, SIK2, UBAP2L, ZNF251

Column: DataSheet_1.xlsx-Supplementary_file_1-Unnamed_834
Caption: R-packages limma (28) and clusterProfiler (29) respectively. The gene set libraries for GSEA ( **Supplementary File 1**)  Gene set library for GSEA  Click here for additional data file
Genes (6): APBB3, HOXB7, SIK3, ZNF250, HLF, CDK7

Column: DataSheet_1.xlsx-Supplementary_file_1-Unnamed_835
Caption: R-packages limma (28) and clusterProfiler (29) respectively. The gene set libraries for GSEA ( **Supplementary File 1**)  Gene set library for GSEA  Click here for additional data file
Genes (6): APBB2, OBSL1, USP16, DAB2, RBPJ, ZNF136

Column: DataSheet_1.xlsx-Supplementary_file_1-Unnamed_836
Caption: R-packages limma (28) and clusterProfiler (29) respectively. The gene set libraries for GSEA ( **Supplementary File 1**)  Gene set library for GSEA  Click here for additional data file
Genes (5): PKD1, SIK1, ZFPL1, BCL3, MRPL12

Column: DataSheet_1.xlsx-Supplementary_file_1-Unnamed_837
Caption: R-packages limma (28) and clusterProfiler (29) respectively. The gene set libraries for GSEA ( **Supplementary File 1**)  Gene set library for GSEA  Click here for additional data file
Genes (6): ZNF516, HOXD3, ZNF175, EDRF1, SRPK3, APP

Column: DataSheet_1.xlsx-Supplementary_file_1-Unnamed_838
Caption: R-packages limma (28) and clusterProfiler (29) respectively. The gene set libraries for GSEA ( **Supplementary File 1**)  Gene set library for GSEA  Click here for additional data file
Genes (6): SS18, THRB, CEBPZ, CTBP2, SPRR4, INSR

Column: DataSheet_1.xlsx-Supplementary_file_1-Unnamed_839
Caption: R-packages limma (28) and clusterProfiler (29) respectively. The gene set libraries for GSEA ( **Supplementary File 1**)  Gene set library for GSEA  Click here for additional data file
Genes (5): SPRR3, CTBP1, THRA, SLC11A1, SIRT1

Column: DataSheet_1.xlsx-Supplementary_file_1-Unnamed_840
Caption: R-packages limma (28) and clusterProfiler (29) respectively. The gene set libraries for GSEA ( **Supplementary File 1**)  Gene set library for GSEA  Click here for additional data file
Genes (6): TP53RK, ZNF750, NEDD4L, BCL11B, YBX1, SIRT2

Column: DataSheet_1.xlsx-Supplementary_file_1-Unnamed_841
Caption: R-packages limma (28) and clusterProfiler (29) respectively. The gene set libraries for GSEA ( **Supplementary File 1**)  Gene set library for GSEA  Click here for additional data file
Genes (6): SIX1, ZNF239, ENO1, ENY2, TPTE, BCL11A

Column: DataSheet_1.xlsx-Supplementary_file_1-Unnamed_842
Caption: R-packages limma (28) and clusterProfiler (29) respectively. The gene set libraries for GSEA ( **Supplementary File 1**)  Gene set library for GSEA  Click here for additional data file
Genes (6): GTF2A2, PRKDC, ALOX12B, DDN, MDFI, PUM2

Column: DataSheet_1.xlsx-Supplementary_file_1-Unnamed_843
Caption: R-packages limma (28) and clusterProfiler (29) respectively. The gene set libraries for GSEA ( **Supplementary File 1**)  Gene set library for GSEA  Click here for additional data file
Genes (7): BMPR2, ZNF235, PKD2, GLRX, PUM1, MYSM1, CNGB1

Column: DataSheet_1.xlsx-Supplementary_file_1-Unnamed_844
Caption: R-packages limma (28) and clusterProfiler (29) respectively. The gene set libraries for GSEA ( **Supplementary File 1**)  Gene set library for GSEA  Click here for additional data file
Genes (5): NFAT5, RPS6KA5, NUAK2, ZNF234, ELK1

Column: DataSheet_1.xlsx-Supplementary_file_1-Unnamed_845
Caption: R-packages limma (28) and clusterProfiler (29) respectively. The gene set libraries for GSEA ( **Supplementary File 1**)  Gene set library for GSEA  Click here for additional data file
Genes (6): ZNF233, NUFIP1, FLCN, SEPHS1, HIF1A, SRPK1

Column: DataSheet_1.xlsx-Supplementary_file_1-Unnamed_846
Caption: R-packages limma (28) and clusterProfiler (29) respectively. The gene set libraries for GSEA ( **Supplementary File 1**)  Gene set library for GSEA  Click here for additional data file
Genes (6): RPS6KA4, ZNF230, TNKS, SRPK2, CHEK1, SOX21

Column: DataSheet_1.xlsx-Supplementary_file_1-Unnamed_847
Caption: R-packages limma (28) and clusterProfiler (29) respectively. The gene set libraries for GSEA ( **Supplementary File 1**)  Gene set library for GSEA  Click here for additional data file
Genes (6): CHEK2, PARP14, ZC3H8, RPS6KA1, LITAF, ELK3

Column: DataSheet_1.xlsx-Supplementary_file_1-Unnamed_848
Caption: R-packages limma (28) and clusterProfiler (29) respectively. The gene set libraries for GSEA ( **Supplementary File 1**)  Gene set library for GSEA  Click here for additional data file
Genes (6): ELK4, CTCF, BTRC, RPS6KA3, NLRC5, PARP10

Column: DataSheet_1.xlsx-Supplementary_file_1-Unnamed_849
Caption: R-packages limma (28) and clusterProfiler (29) respectively. The gene set libraries for GSEA ( **Supplementary File 1**)  Gene set library for GSEA  Click here for additional data file
Genes (6): CCN1, MAPK3, PPP3R1, ZNF816, FOXS1, INSR

Column: DataSheet_1.xlsx-Supplementary_file_1-Unnamed_850
Caption: R-packages limma (28) and clusterProfiler (29) respectively. The gene set libraries for GSEA ( **Supplementary File 1**)  Gene set library for GSEA  Click here for additional data file
Genes (6): COG7, PAGR1, MAPK7, ZNF813, WBP2NL, SOX18

Column: DataSheet_1.xlsx-Supplementary_file_1-Unnamed_851
Caption: R-packages limma (28) and clusterProfiler (29) respectively. The gene set libraries for GSEA ( **Supplementary File 1**)  Gene set library for GSEA  Click here for additional data file
Genes (6): IGSF1, DVL1, GALR3, COG3, SUDS3, CHCHD2

Column: DataSheet_1.xlsx-Supplementary_file_1-Unnamed_852
Caption: R-packages limma (28) and clusterProfiler (29) respectively. The gene set libraries for GSEA ( **Supplementary File 1**)  Gene set library for GSEA  Click here for additional data file
Genes (5): GALR2, DVL2, ZNF229, NUAK1, TCHHL1

Column: DataSheet_1.xlsx-Supplementary_file_1-Unnamed_853
Caption: R-packages limma (28) and clusterProfiler (29) respectively. The gene set libraries for GSEA ( **Supplementary File 1**)  Gene set library for GSEA  Click here for additional data file
Genes (5): ZNF227, SOX17, UCHL3, EZR, DVL3

Column: DataSheet_1.xlsx-Supplementary_file_1-Unnamed_854
Caption: R-packages limma (28) and clusterProfiler (29) respectively. The gene set libraries for GSEA ( **Supplementary File 1**)  Gene set library for GSEA  Click here for additional data file
Genes (5): RBAK, GALR1, ZNF746, SRPK1, HMGXB4

Column: DataSheet_1.xlsx-Supplementary_file_1-Unnamed_855
Caption: R-packages limma (28) and clusterProfiler (29) respectively. The gene set libraries for GSEA ( **Supplementary File 1**)  Gene set library for GSEA  Click here for additional data file
Genes (5): SRPK2, MAGED1, HOXC6, ATXN1, RREB1

Column: DataSheet_1.xlsx-Supplementary_file_1-Unnamed_856
Caption: R-packages limma (28) and clusterProfiler (29) respectively. The gene set libraries for GSEA ( **Supplementary File 1**)  Gene set library for GSEA  Click here for additional data file
Genes (5): SPRR1A, HDAC10, IER2, ZNF226, SMARCC1

Column: DataSheet_1.xlsx-Supplementary_file_1-Unnamed_857
Caption: R-packages limma (28) and clusterProfiler (29) respectively. The gene set libraries for GSEA ( **Supplementary File 1**)  Gene set library for GSEA  Click here for additional data file
Genes (5): TWIST1, SPRR1B, ZNF225, SPAG8, HOXC5

Column: DataSheet_1.xlsx-Supplementary_file_1-Unnamed_858
Caption: R-packages limma (28) and clusterProfiler (29) respectively. The gene set libraries for GSEA ( **Supplementary File 1**)  Gene set library for GSEA  Click here for additional data file
Genes (5): HOXC4, SMARCC2, POFUT3, NLK, ZNF224

Column: DataSheet_1.xlsx-Supplementary_file_1-Unnamed_859
Caption: R-packages limma (28) and clusterProfiler (29) respectively. The gene set libraries for GSEA ( **Supplementary File 1**)  Gene set library for GSEA  Click here for additional data file
Genes (5): CHUK, ZNF223, SOX4, JUNB, BAP1

Column: DataSheet_1.xlsx-Supplementary_file_1-Unnamed_860
Caption: R-packages limma (28) and clusterProfiler (29) respectively. The gene set libraries for GSEA ( **Supplementary File 1**)  Gene set library for GSEA  Click here for additional data file
Genes (5): SOX1, KLF1, TXK, MYBL1, ZNF222

Column: DataSheet_1.xlsx-Supplementary_file_1-Unnamed_861
Caption: R-packages limma (28) and clusterProfiler (29) respectively. The gene set libraries for GSEA ( **Supplementary File 1**)  Gene set library for GSEA  Click here for additional data file
Genes (5): DCUN1D3, ZNF221, IER5, ZNHIT3, KLF5

Column: DataSheet_1.xlsx-Supplementary_file_1-Unnamed_862
Caption: R-packages limma (28) and clusterProfiler (29) respectively. The gene set libraries for GSEA ( **Supplementary File 1**)  Gene set library for GSEA  Click here for additional data file
Genes (5): MYBL2, MEF2C, H3C1, MTOR, DCUN1D1

Column: DataSheet_1.xlsx-Supplementary_file_1-Unnamed_863
Caption: R-packages limma (28) and clusterProfiler (29) respectively. The gene set libraries for GSEA ( **Supplementary File 1**)  Gene set library for GSEA  Click here for additional data file
Genes (5): KLF4, CGA, ZNF808, NOS1, NLK

Column: DataSheet_1.xlsx-Supplementary_file_1-Unnamed_864
Caption: R-packages limma (28) and clusterProfiler (29) respectively. The gene set libraries for GSEA ( **Supplementary File 1**)  Gene set library for GSEA  Click here for additional data file
Genes (5): RNF20, ALX1, STAT1, GYPA, SOX2

Column: DataSheet_1.xlsx-Supplementary_file_1-Unnamed_866
Caption: R-packages limma (28) and clusterProfiler (29) respectively. The gene set libraries for GSEA ( **Supplementary File 1**)  Gene set library for GSEA  Click here for additional data file
Genes (5): SKP1, ZNF366, ZFP90, ZNF805, UTP4

Column: DataSheet_1.xlsx-Supplementary_file_1-Unnamed_867
Caption: R-packages limma (28) and clusterProfiler (29) respectively. The gene set libraries for GSEA ( **Supplementary File 1**)  Gene set library for GSEA  Click here for additional data file
Genes (5): SKP2, SNRNP70, TCF19, STAT3, ASXL2

Column: DataSheet_1.xlsx-Supplementary_file_1-Unnamed_868
Caption: R-packages limma (28) and clusterProfiler (29) respectively. The gene set libraries for GSEA ( **Supplementary File 1**)  Gene set library for GSEA  Click here for additional data file
Genes (5): UBL4A, POU5F1, KAT7, ASXL1, TCF15

Column: DataSheet_1.xlsx-Supplementary_file_1-Unnamed_869
Caption: R-packages limma (28) and clusterProfiler (29) respectively. The gene set libraries for GSEA ( **Supplementary File 1**)  Gene set library for GSEA  Click here for additional data file
Genes (5): ANXA4, SOX6, HEYL, TYK2, KLF7

Column: DataSheet_1.xlsx-Supplementary_file_1-Unnamed_870
Caption: R-packages limma (28) and clusterProfiler (29) respectively. The gene set libraries for GSEA ( **Supplementary File 1**)  Gene set library for GSEA  Click here for additional data file
Genes (5): KRT10, FOXR2, PATZ1, PHF12, PFKM

Column: DataSheet_1.xlsx-Supplementary_file_1-Unnamed_871
Caption: R-packages limma (28) and clusterProfiler (29) respectively. The gene set libraries for GSEA ( **Supplementary File 1**)  Gene set library for GSEA  Click here for additional data file
Genes (5): KBTBD6, EDN3, KLF6, FOXR1, NFATC4

Column: DataSheet_1.xlsx-Supplementary_file_1-Unnamed_872
Caption: R-packages limma (28) and clusterProfiler (29) respectively. The gene set libraries for GSEA ( **Supplementary File 1**)  Gene set library for GSEA  Click here for additional data file
Genes (5): IZUMO2, TET3, ZNF219, KBTBD7, ASXL3

Column: DataSheet_1.xlsx-Supplementary_file_1-Unnamed_873
Caption: R-packages limma (28) and clusterProfiler (29) respectively. The gene set libraries for GSEA ( **Supplementary File 1**)  Gene set library for GSEA  Click here for additional data file
Genes (5): VWA1, CKS2, UBA52, TCF12, TSC22D3

Column: DataSheet_1.xlsx-Supplementary_file_1-Unnamed_874
Caption: R-packages limma (28) and clusterProfiler (29) respectively. The gene set libraries for GSEA ( **Supplementary File 1**)  Gene set library for GSEA  Click here for additional data file
Genes (5): NFATC3, RHOH, FAM20C, CCDC62, ZNF217

Column: DataSheet_1.xlsx-Supplementary_file_1-Unnamed_875
Caption: R-packages limma (28) and clusterProfiler (29) respectively. The gene set libraries for GSEA ( **Supplementary File 1**)  Gene set library for GSEA  Click here for additional data file
Genes (5): TET2, MYRF, ATM, RNF10, TFEB

Column: DataSheet_1.xlsx-Supplementary_file_1-Unnamed_876
Caption: R-packages limma (28) and clusterProfiler (29) respectively. The gene set libraries for GSEA ( **Supplementary File 1**)  Gene set library for GSEA  Click here for additional data file
Genes (5): CAMK4, NFATC2, CEBPA, LILRB1, ZNF699

Column: DataSheet_1.xlsx-Supplementary_file_1-Unnamed_877
Caption: R-packages limma (28) and clusterProfiler (29) respectively. The gene set libraries for GSEA ( **Supplementary File 1**)  Gene set library for GSEA  Click here for additional data file
Genes (5): MLF1, TET1, HDAC5, CAMK1, ZNF214

Column: DataSheet_1.xlsx-Supplementary_file_1-Unnamed_878
Caption: R-packages limma (28) and clusterProfiler (29) respectively. The gene set libraries for GSEA ( **Supplementary File 1**)  Gene set library for GSEA  Click here for additional data file
Genes (5): ZNF213, MLF2, FAM20A, SMARCD1, NFATC1

Column: DataSheet_1.xlsx-Supplementary_file_1-Unnamed_879
Caption: R-packages limma (28) and clusterProfiler (29) respectively. The gene set libraries for GSEA ( **Supplementary File 1**)  Gene set library for GSEA  Click here for additional data file
Genes (5): FAM20B, NME2, STING1, CEBPB, ZNF696

Column: DataSheet_1.xlsx-Supplementary_file_1-Unnamed_880
Caption: R-packages limma (28) and clusterProfiler (29) respectively. The gene set libraries for GSEA ( **Supplementary File 1**)  Gene set library for GSEA  Click here for additional data file
Genes (5): ZNF212, PAX6, TLR2, SMARCD3, SGK2

Column: DataSheet_1.xlsx-Supplementary_file_1-Unnamed_881
Caption: R-packages limma (28) and clusterProfiler (29) respectively. The gene set libraries for GSEA ( **Supplementary File 1**)  Gene set library for GSEA  Click here for additional data file
Genes (5): ZNF211, PAX3, FUBP1, KBTBD8, HDAC3

Column: DataSheet_1.xlsx-Supplementary_file_1-Unnamed_882
Caption: R-packages limma (28) and clusterProfiler (29) respectively. The gene set libraries for GSEA ( **Supplementary File 1**)  Gene set library for GSEA  Click here for additional data file
Genes (5): HDAC4, MAPT, SGK3, FSTL3, POU6F1

Column: DataSheet_1.xlsx-Supplementary_file_1-Unnamed_883
Caption: R-packages limma (28) and clusterProfiler (29) respectively. The gene set libraries for GSEA ( **Supplementary File 1**)  Gene set library for GSEA  Click here for additional data file
Genes (5): BTAF1, FUBP3, CEBPE, PHOX2B, SGK1

Column: DataSheet_1.xlsx-Supplementary_file_1-Unnamed_884
Caption: R-packages limma (28) and clusterProfiler (29) respectively. The gene set libraries for GSEA ( **Supplementary File 1**)  Gene set library for GSEA  Click here for additional data file
Genes (5): IKBKB, TLR9, PAX2, SPRR2F, PLAG1

Column: DataSheet_1.xlsx-Supplementary_file_1-Unnamed_885
Caption: R-packages limma (28) and clusterProfiler (29) respectively. The gene set libraries for GSEA ( **Supplementary File 1**)  Gene set library for GSEA  Click here for additional data file
Genes (5): HDAC1, PHOX2A, ATM, ACVRL1, FOXQ1

Column: DataSheet_1.xlsx-Supplementary_file_1-Unnamed_886
Caption: R-packages limma (28) and clusterProfiler (29) respectively. The gene set libraries for GSEA ( **Supplementary File 1**)  Gene set library for GSEA  Click here for additional data file
Genes (5): RNF14, STC2, TLR6, ZEB1, NKRF

Column: DataSheet_1.xlsx-Supplementary_file_1-Unnamed_887
Caption: R-packages limma (28) and clusterProfiler (29) respectively. The gene set libraries for GSEA ( **Supplementary File 1**)  Gene set library for GSEA  Click here for additional data file
Genes (5): ANKRD9, TAF6L, HEY2, MEGF8, HDAC2

Column: DataSheet_1.xlsx-Supplementary_file_1-Unnamed_888
Caption: R-packages limma (28) and clusterProfiler (29) respectively. The gene set libraries for GSEA ( **Supplementary File 1**)  Gene set library for GSEA  Click here for additional data file
Genes (5): MAP3K21, TLR4, HEY1, CEBPG, NCOR1

Column: DataSheet_1.xlsx-Supplementary_file_1-Unnamed_889
Caption: R-packages limma (28) and clusterProfiler (29) respectively. The gene set libraries for GSEA ( **Supplementary File 1**)  Gene set library for GSEA  Click here for additional data file
Genes (5): CRX, TADA2A, TLR3, ZNF207, SPRR2A

Column: DataSheet_1.xlsx-Supplementary_file_1-Unnamed_890
Caption: R-packages limma (28) and clusterProfiler (29) respectively. The gene set libraries for GSEA ( **Supplementary File 1**)  Gene set library for GSEA  Click here for additional data file
Genes (5): ZNF875, SIN3A, PRAME, KAT2B, MAP3K20

Column: DataSheet_1.xlsx-Supplementary_file_1-Unnamed_891
Caption: R-packages limma (28) and clusterProfiler (29) respectively. The gene set libraries for GSEA ( **Supplementary File 1**)  Gene set library for GSEA  Click here for additional data file
Genes (5): ACVRL1, ZNF205, SPRR2B, NCOR2, TNNI2

Column: DataSheet_1.xlsx-Supplementary_file_1-Unnamed_892
Caption: R-packages limma (28) and clusterProfiler (29) respectively. The gene set libraries for GSEA ( **Supplementary File 1**)  Gene set library for GSEA  Click here for additional data file
Genes (5): UBTF, ZNF689, MYCBP, AMELX, TADA2B

Column: DataSheet_1.xlsx-Supplementary_file_1-Unnamed_893
Caption: R-packages limma (28) and clusterProfiler (29) respectively. The gene set libraries for GSEA ( **Supplementary File 1**)  Gene set library for GSEA  Click here for additional data file
Genes (5): SPRR2D, VGLL1, SRSF10, SOST, ZEB2

Column: DataSheet_1.xlsx-Supplementary_file_1-Unnamed_894
Caption: R-packages limma (28) and clusterProfiler (29) respectively. The gene set libraries for GSEA ( **Supplementary File 1**)  Gene set library for GSEA  Click here for additional data file
Genes (5): INSL3, KAT2A, UBXN7, OPRD1, ZNF200

Column: DataSheet_1.xlsx-Supplementary_file_1-Unnamed_895
Caption: R-packages limma (28) and clusterProfiler (29) respectively. The gene set libraries for GSEA ( **Supplementary File 1**)  Gene set library for GSEA  Click here for additional data file
Genes (5): SPRR2E, ZBTB18, PAX8, MLXIP, CITED1

Column: DataSheet_1.xlsx-Supplementary_file_1-Unnamed_896
Caption: R-packages limma (28) and clusterProfiler (29) respectively. The gene set libraries for GSEA ( **Supplementary File 1**)  Gene set library for GSEA  Click here for additional data file
Genes (5): SS18L1, BRPF1, MTF1, MAP4K2, CITED2

Column: DataSheet_1.xlsx-Supplementary_file_1-Unnamed_897
Caption: R-packages limma (28) and clusterProfiler (29) respectively. The gene set libraries for GSEA ( **Supplementary File 1**)  Gene set library for GSEA  Click here for additional data file
Genes (5): TAL2, SS18L2, ZNF681, STC2, MAP4K3

Column: DataSheet_1.xlsx-Supplementary_file_1-Unnamed_898
Caption: R-packages limma (28) and clusterProfiler (29) respectively. The gene set libraries for GSEA ( **Supplementary File 1**)  Gene set library for GSEA  Click here for additional data file
Genes (5): TAL1, EBF1, PRRX2, PARP4, LIMD1

Column: DataSheet_1.xlsx-Supplementary_file_1-Unnamed_899
Caption: R-packages limma (28) and clusterProfiler (29) respectively. The gene set libraries for GSEA ( **Supplementary File 1**)  Gene set library for GSEA  Click here for additional data file
Genes (5): MAP4K1, EBF2, MTF2, HINT1, ZBTB14

Column: DataSheet_1.xlsx-Supplementary_file_1-Unnamed_901
Caption: R-packages limma (28) and clusterProfiler (29) respectively. The gene set libraries for GSEA ( **Supplementary File 1**)  Gene set library for GSEA  Click here for additional data file
Genes (5): EBF3, PRX, REL, MYT1, RAB11A

Column: DataSheet_1.xlsx-Supplementary_file_1-Unnamed_902
Caption: R-packages limma (28) and clusterProfiler (29) respectively. The gene set libraries for GSEA ( **Supplementary File 1**)  Gene set library for GSEA  Click here for additional data file
Genes (5): SAFB2, EBF4, HCK, FOXP4, JDP2

Column: DataSheet_1.xlsx-Supplementary_file_1-Unnamed_903
Caption: R-packages limma (28) and clusterProfiler (29) respectively. The gene set libraries for GSEA ( **Supplementary File 1**)  Gene set library for GSEA  Click here for additional data file
Genes (5): GABPA, RARA, RAB11B, SAP30, RUNX3

Column: DataSheet_1.xlsx-Supplementary_file_1-Unnamed_904
Caption: R-packages limma (28) and clusterProfiler (29) respectively. The gene set libraries for GSEA ( **Supplementary File 1**)  Gene set library for GSEA  Click here for additional data file
Genes (5): FOXP3, ARNT2, PPP2CA, RUNX2, HOXD4

Column: DataSheet_1.xlsx-Supplementary_file_1-Unnamed_905
Caption: R-packages limma (28) and clusterProfiler (29) respectively. The gene set libraries for GSEA ( **Supplementary File 1**)  Gene set library for GSEA  Click here for additional data file
Genes (5): B3GNT9, HOXD9, FOXP2, NIF3L1, PRMT7

Column: DataSheet_1.xlsx-Supplementary_file_1-Unnamed_906
Caption: R-packages limma (28) and clusterProfiler (29) respectively. The gene set libraries for GSEA ( **Supplementary File 1**)  Gene set library for GSEA  Click here for additional data file
Genes (5): HOXD8, KARS1, FOXP1, PRMT6, B3GNT8

Column: DataSheet_1.xlsx-Supplementary_file_1-Unnamed_907
Caption: R-packages limma (28) and clusterProfiler (29) respectively. The gene set libraries for GSEA ( **Supplementary File 1**)  Gene set library for GSEA  Click here for additional data file
Genes (5): SUZ12, TFCP2, TFAM, B3GNT7, GMEB1

Column: DataSheet_1.xlsx-Supplementary_file_1-Unnamed_908
Caption: R-packages limma (28) and clusterProfiler (29) respectively. The gene set libraries for GSEA ( **Supplementary File 1**)  Gene set library for GSEA  Click here for additional data file
Genes (5): B3GNT6, APP, GMEB2, PRMT9, NCF1

Column: DataSheet_1.xlsx-Supplementary_file_1-Unnamed_909
Caption: R-packages limma (28) and clusterProfiler (29) respectively. The gene set libraries for GSEA ( **Supplementary File 1**)  Gene set library for GSEA  Click here for additional data file
Genes (5): ZNF593, WBP2, B3GNT5, ZNF678, PRMT8

Column: DataSheet_1.xlsx-Supplementary_file_1-Unnamed_910
Caption: R-packages limma (28) and clusterProfiler (29) respectively. The gene set libraries for GSEA ( **Supplementary File 1**)  Gene set library for GSEA  Click here for additional data file
Genes (5): SP100, NR1I2, B3GNT4, ZNF677, PRMT3

Column: DataSheet_1.xlsx-Supplementary_file_1-Unnamed_911
Caption: R-packages limma (28) and clusterProfiler (29) respectively. The gene set libraries for GSEA ( **Supplementary File 1**)  Gene set library for GSEA  Click here for additional data file
Genes (5): TSSK6, MAD2L2, NOD2, NFYB, ZNF350

Column: DataSheet_1.xlsx-Supplementary_file_1-Unnamed_912
Caption: R-packages limma (28) and clusterProfiler (29) respectively. The gene set libraries for GSEA ( **Supplementary File 1**)  Gene set library for GSEA  Click here for additional data file
Genes (5): MESP1, ZNF674, NOG, B3GNT3, BMAL1
